Paper: PMC4270057
Gene lists read by software from the paper's tables and supplementary files (Rummagene). Names were converted to human gene symbols, whatever the organism studied; row order is not kept.

Column: v1.xml-Table_1-Gene
Genes (29): ATM, BMPR1A, CCNE1, CDKN2A, ERBB4, FLT4, IGF1R, KALRN, LMTK2, LRRK2, MAP3K5, MAST1, MAST2, MET, MYLK, MYO3A, NEK2, NTRK3, PAK5, PIK3CA, PSKH2, PTEN, RB1, RET, ROR2, ROS1, ULK4, USP28, VRK2
